Gene lists read by software from the paper's tables and supplementary files (Rummagene). Names were converted to human gene symbols, whatever the organism studied; row order is not kept.

Genes (403): GSTP1, HSD17B14, ATP8B1, TNF, SPON1, CD24, COL4A2, LAMB1, EFEMP1, IL3, CLIC5, AKAP7, PAQR5, BLVRB, PRSS23, PCDH18, SERPINB9, FRZB, ANXA2, CYP2C19, JAG1, ITGAV, GSTA1, ERICH5, COL5A2, ZMAT3, SOX9, THRSP, CRACR2A, TRIB1, SREBF1, A2M, THBD, PAG1, FAT1, AHNAK, APOC3, RBP4, B3GNT5, S100A6, PEX16, KLF6, UCP2, COL4A3, BDH1, UHRF1, PLAT, ADCY1, SMN1, GOT2, CHI3L1, NIBAN1, CYP2E1, PCDH17, CD93, B3GAT1, GALK1, HAMP, CPE, SNAP25, SLC12A2, GLIS2, CHST9, PKD2, LEPR, SULF2, LBH, ENPP5, HSPA2, SCD5, IL6, CDC42EP3, FILIP1L, STC2, HNF4A, CCL21, LTBP2, KRT7, CCR2, MGP, COL6A3, TXNIP, LIF, THOP1, ARHGAP18, ELOVL7, ANGPTL6, HKDC1, MAP2, PIEZO2, ABCB4, NIPAL2, PNMA1, PWWP3B, PLCXD3, NLRP3, SLC38A1, DHRS2, JAK2, FAM169A, GPX7, AEBP1, PDGFD, BEX2, TES, MAP1B, SLC7A9, CFTR, ZDHHC13, IFNL3, UBE2Q2, ZNF385B, DNAJC12, EHBP1L1, TGFB1, SINHCAF, EPHA3, SLC26A2, GINS1, GPRC5B, AGXT, NEBL, VCL, GOLM1, BHLHE41, MS4A1, ADAMTS1, BICC1, SERPINB2, SOX4, HMCN1, NFASC, PBX1, GLUL, LDLR, SMAD9, HEPH, HAAO, PPARD, PODXL, TNFRSF1B, PCSK5, EEIG2, RGCC, GLS, AKR1C4, SRPX, MT1M, CRP, CRYAB, RCAN3, FDFT1, FBLN5, APOE, CCL2, GSTT1, IRS2, CBS, DTNA, GPER1, EIF2AK4, TRNP1, ID4, COL13A1, EPB41L4A, CDH11, DACT1, U2AF1, CENPU, GSN, BIRC3, FAM13C, APOA5, PARVB, CLDN10, CEBPA, CD109, FZD7, SHMT1, RERG, ENPP2, GPC3, TCEAL9, PNPLA3, PTGDS, MT1F, ADAMTS2, CLDN11, NR1H4, TLR4, GPT, COL3A1, CLPTM1L, INSR, GASK1B, GNMT, APCDD1, BACE2, SYNM, GPX8, ARMCX3, PPP1R1A, TYMS, LEP, THBS1, DTL, ATP5F1B, PTGIS, TACSTD2, FAS, ENOSF1, S100A13, LOXL4, F2, ASPG, CDH6, COL1A2, KDELR3, GABRB3, NEDD9, MSRB3, CAP2, PALLD, ACTA2, EFEMP2, LAMA1, EHF, ADGRV1, ANK3, PEMT, CHST4, DCDC2, CRACD, CACNA2D1, RAG2, SAMM50, ARHGEF37, PCOLCE2, SCARB1, HEG1, CCDC80, IGF1, APOB, COL4A4, COL14A1, NEXN, LHFPL6, NALCN, EPCAM, FGFR2, MTMR2, FAXDC2, NAGS, NTS, AKR1B10, IL1A, PHLDA2, FXYD2, LXN, ENAH, CYP1A2, CNTN4, RUNX1T1, EDIL3, CCDC102B, OAT, COL5A1, IGFALS, CXCL6, HMOX1, LTBP1, MTTP, SLC25A24, TNC, ITGBL1, GSTZ1, MARCKS, CAPN2, IGFBP7, MOB3B, MT1B, ADGRG1, GCG, CCL20, RARRES2, IKBKG, TP63, PCDH9, FBN1, COL4A1, UPB1, PDGFRA, RCAN2, MT1X, GGACT, COL1A1, CRIM1, ADIPOQ, KCNJ16, IFT80, CCL19, RAMP1, AQP4, MAP2K1, NCAN, MOGAT2, PRF1, GSTM1, CHIT1, SPINT2, TTC36, HGF, CCN2, SREBF2, SARDH, ANXA3, FOXA1, SIGIRR, GALNT3, GLT8D2, TANC1, ANTXR1, PPARA, LRRC1, STMN2, PRKAA2, ITM2A, ACE, ALKAL2, CNBP, CSF2, ANGPT1, FGF21, HFE, PTPN14, NPNT, BCL2, FETUB, TM6SF2, GEM, CD14, RUNX2, FAM3B, GCKR, CNDP1, HELLS, IRS1, LOXL1, SH3YL1, KRT23, SIRT1, SULT1A2, IL4, ABCC4, DCN, BHLHE22, IL1B, CYP3A4, VGLL3, RGS4, PPARG, NFE2L2, GATAD2A, VCAN, CXCL8, LCAT, ANKRD35, ALAD, C1QTNF7, SYNPO2, HOMER1, GULP1, CYP17A1, MMP1, CTSK, AQP1, TAGLN, F2RL1, MTHFD2, AOX1, CYP4F3, FSTL1, NR1H3, ARID5B, SELENOM, XBP1, FBLN1, RBP5, OGN, CLIP4, EPB41L4B, DEFB1, KCNN2, GJA1, PPARGC1A, SPP1, FITM1, DGAT2, THY1, GLIS3, FBL, C12orf75, CCDC146
Column: 8829346.f3.xlsx-Sheet1-Gene_Symbol
Caption: Table S3: 401 nonalcoholic fatty liver disease- (NAFLD-) related genes. Some of NAFLD-related genes were searched from DisGeNET database (http://www.disgenet.org/web/DisGeNET/menu/home) with the top 30% of genes selected and the others from Microarray data GSE31803 and GSE49541 in Gene Expression Omnibus (GEO) database (http://www.ncbi.nlm.nih.gov/geo/) with a cutoff value of P < 0.05 and fold change ∣FC | ≥3  Click here for additional data file

Genes (59): KRT7, NAGS, S100A13, SLC7A9, GSTM1, GLUL, ATP5F1B, FXYD2, PPARA, GSTZ1, PLAT, PPARD, ALAD, GSTA1, NR1H3, INSR, CCL2, GSTT1, OAT, CHI3L1, TLR4, B3GAT1, GSN, HGF, IL1B, GSTP1, NCAN, LDLR, ADCY1, GABRB3, HNF4A, GPT, AGXT, DCN, GPX8, SCARB1, ACE, GLS, F2, JAK2, SHMT1, KCNN2, CFTR, IL3, TNF, PPARG, GALK1, CACNA2D1, THBS1, TYMS, GJA1, GPX7, GOT2, SLC12A2, FGFR2, MMP1, IGF1, MAP2, GNMT
Column: BMRI2020-8829346.nxml--Gene_symbol
Caption: and NAFLD-related genes, which were predicted as the candidate targets of JZD against NAFLD (**Table 2**)  The overlapped genes between the target genes of active ingredients and NAFLD-related genesFXYD2GSNGABRB3THBS1CACNA2D1TYMSGJA1SLC12A2DCNKRT7HGFCFTRGPX7CCL2GLSFGFR2S100A13NR1H3ALADSLC7A9NAGSAGXTSHMT1ADCY1GSTZ1GALK1GLULGNMTCHI3L1GPX8MAP2PLATKCNN2OATPPARALDLRGSTM1GSTP1PPARDGSTT1GSTA1MMP1B3GAT1JAK2IL3ACEF2SCARB1ATP5F1BNCANGPTTNFPPARGTLR4INSRGOT2IL1BIGF1HNF4A

Genes (1228): CYSLTR2, HTR1F, DARS1, CAMK2A, TRAPPC3, MGST1, SCNN1B, GPX4, KCNH2, ABCE1, PDC, PDE1A, AKR1C3, F7, GABRR2, B4GALT2, OTC, KCNK3, COX7B, DDAH2, RPL23A, RHO, MGAM, PAICS, AURKB, SPTLC2, CDO1, FOLH1, EFNB2, KCNMB4, ATP5F1D, SCN3B, GCK, HRH2, GPX7, TPH1, MGST2, PMP2, MTR, FBP1, PRSS2, SDS, MYH11, GSN, ARG2, MYL6B, SCN4B, RTN4R, PDPK1, GLRA2, TAP1, CD2, HASPIN, RPL26L1, SCN5A, PRLR, TRIM13, SULT1B1, CFB, GUK1, AKR1C1, CDK4, CHRM5, RPL19, APOH, B4GALT4, MDH2, NCAN, TRPM7, GABRB1, SLC25A29, YARS1, ADH1C, ASPA, TOP2B, SRC, SLC22A11, PTGR2, PYGM, ARF6, EGF, ARG1, DDX39B, SLC25A5, ADRB2, PRKCQ, PDE6G, PTGR1, BBOX1, ACSL4, HSPA8, SLC25A13, PMS2, ACP1, HTR1A, SLC25A22, NOS1, PAM, HRAS, PLK1, HK1, SUMF2, GGPS1, SULT1E1, MAP2, POLK, MMP7, PDE4D, CEACAM1, EEF2, SLC12A1, NPY, KCND2, NMNAT1, FARS2, TSPO, CA2, COX5A, CTSB, AKR1B1, CEL, FADS1, SNRPA, MMP24, PDF, GZMB, ASNS, HGF, TAOK2, PYGL, THBS1, ATP5F1C, SIGLEC1, PRKAR2B, PSMA2, HSD11B1, NT5C2, SRPK2, SLC22A4, ENO2, GABRP, PLA2G4A, HCRT, PRKACB, GSS, PDE2A, GPT2, ZAP70, GLS2, IGF1R, CYSLTR1, MTRR, PSMB4, JAK1, HDAC6, ACO2, SMPD4, AMY2A, KRAS, GPX3, GP1BA, KCNJ8, SNX3, SPR, ATP2C1, CHRNE, HDAC9, CACNA1D, GABRR1, DCK, SHMT1, PPP1CA, IMPDH1, MYL12A, CHRNA3, BCAT2, CHRNG, AKR1D1, LGSN, ADSS2, CTNS, THRA, FCER1A, SLC7A9, TAT, AZIN2, LSM6, RXRG, F2, SMARCA5, MCCC2, HSD17B6, PNP, ALDH1A2, PDE5A, ACAT2, ACACB, SCLY, MAN1B1, S100G, MAPK10, EIF4E, GLTP, KRTAP5-2, MMP1, LY96, DAO, GNPDA1, PSMA5, DNMT1, GRIA1, HS3ST3A1, RRM2B, S100A11, TPI1, NR1H3, KAT5, NAGK, SLC18A2, ABCA1, TNF, PNPO, TRAPPC6B, SCNN1A, CDK6, GOT1, COX4I1, NPR3, ATP1A1, CHRNB3, MMP19, UCK2, CTSS, PTGIR, S100B, SLC9A1, TRAPPC1, OPRL1, PDE10A, FDPS, COX5B, NAE1, RDH13, GSTK1, ASIC2, MMP12, AXIN1, KIF5B, AURKA, SLC5A6, COX7A1, GRM8, NEU1, HTR7, IFNG, CAD, GOT2, TBXA2R, CLC, GPI, AKT1, GABRA2, GABRQ, CACNB4, SULT2A1, CEACAM5, AADAT, GLRA1, PTPRS, RBP1, PTDSS2, GLDC, LCTL, MMP8, SEC14L4, KCNH6, OPRD1, ASS1, MMP11, PPP2CB, ADRA1D, NOS2, CPB1, CA8, RDH8, VKORC1, SLC25A2, SUCLA2, PYGB, TUBB4B, CYC1, RPL3, COX6C, ACE, ACSS1, RARB, PDE4B, NR1I2, ATP6V1A, ISYNA1, KCNN2, PHYKPL, PPARG, PPARD, TUBA1A, PPIB, TNFSF11, CHRNA4, COX8A, MAPK14, IARS2, MOCOS, IDH2, CS, PDE7A, MMP23B, SCN11A, DAPK3, GLRA3, SLC7A4, EPHB2, TUBA1C, MMP10, GPX8, FURIN, RAB5A, F10, GRM7, SOAT1, GRIK1, KCND3, HGS, PDE8A, CA5B, RXRB, NR1I3, POLB, DAPK1, PC, KRTAP5-3, CA3, ADORA2A, SUCLG2, PTK2, PNLIP, GRIN2C, PLA2G2E, CYP11B1, CYCS, IKBKB, MAPK8, GPT, TH, DRD4, PDE9A, PADI1, PTPN4, KDM5D, GGT1, CSNK1G1, GAPDH, PADI3, ABCC9, NMNAT3, ACVR1B, PLOD2, LCMT1, FPR1, SLC13A2, CACNA1G, PDE7B, CKMT2, KCNJ11, MAPK8IP1, SPTLC3, SLC25A15, RNASE2, CKB, POLA1, HPGDS, PIN1, HEXB, ESR1, PADI2, CMPK1, SLC12A2, GABRG3, ITK, ACSL3, SCNN1G, PSMB5, CACNA1A, SLC25A12, PTPRE, AZGP1, YARS2, ALOX5, DHFR, PREP, RABGGTB, CYTH2, DSTN, TNNC2, CLPP, PTGER3, HDAC1, CDK9, CYP2C8, FFAR1, MYO1D, HDC, UQCRFS1, PPARA, SLC7A2, GATB, PIK3R2, GUCA1A, AMY1A, ALKBH3, TST, GSK3B, TRAPPC5, ADAM28, NAGLU, OPRM1, SLC6A4, B3GAT1, CHI3L1, IL6R, NUDT9, IL4I1, SDHB, METAP1, GABRD, AGTR1, PSMA1, MAN1A1, ADSS1, GRIN2A, PAPSS1, HRH4, GPX1, CTLA4, BAG1, GPX2, CPA1, GLUL, DRD3, MMP17, IDI1, RDH5, GSTT1, NFKB2, UBC, PDE4C, LARS2, S100A13, ANG, PSMB3, CD209, CA9, ECI2, VEGFA, GRIA2, GNRHR, RARA, NAGS, ALKBH2, CPT2, PRKAR1A, SUCNR1, CALR, GP9, PDE1B, SDHA, LTC4S, RPL8, PIK3R1, CA10, TYMS, PARP1, NR1H2, PCCB, ALDH18A1, PKLR, GSTM2, CTH, S100A12, SLC25A18, PTPN1, KCNJ5, PPP2R1A, PLA2G6, MCCC1, SYN1, MMP26, P4HB, GABRB3, PDXDC1, NCOA2, LIAS, TFF2, PLA2G1B, SERPINC1, ABCC8, GALNT1, APRT, GLRX2, ACP3, ALDOA, EGLN3, GSTM5, POLA2, ABAT, NEIL1, ALAS1, PRDX5, UQCRQ, FAAH, CHRM3, PGR, RORB, METAP2, PADI4, PSAT1, GUSB, AKT2, CNR2, SLC7A1, CACNB1, CA11, FTCD, AR, FNTA, ALDH2, HTR3A, GLT6D1, POLE2, TNK2, PLEKHA1, SPTLC1, PTGER2, TRPA1, GPX5, CLK1, GRM1, CHRND, TYR, HCAR2, KIF3B, AFG3L2, VCP, RPL37, PPP3R1, PLOD3, NTRK2, UQCR11, ARPC1B, UGT3A1, CA1, GRK2, KCNMA1, GNMT, GBA1, GRID2, KCNMB2, HARS1, HPN, GPRC5A, SLC1A2, AGXT, CDK1, GSTM4, TXNDC12, CCL2, SIRT5, CARS1, CA12, POLE, PTGS2, SLC12A5, KIF2C, EGFR, SCN1B, STMN4, LIPT1, ST14, PLG, COX7C, GCSH, ADRB1, HTR2C, MT-CYB, MTNR1B, BCAT1, LCT, GRIN2D, MAP1A, CCNA2, RBP3, NME1, NGF, VKORC1L1, ABO, AKR1A1, IGF1, RNASE4, PKM, PTGER1, SLC25A4, HSD3B2, HNF4A, ACTR3, SELP, KCNN1, PGK1, KCNMB1, HSD17B11, GLUD1, GRIK3, CDK5, SCN9A, GADL1, TARS1, DHODH, PRKAA1, HNF1A, LTA4H, PRTN3, PTK2B, P4HA1, CTSL, NFKB1, IGSF10, CHD1, SGPL1, NFS1, SEC14L2, CHRM2, KCNK1, RDH12, SOD2, PLAT, AMY2B, ACSL1, CLPS, RCVRN, HCK, MME, GRIK2, ATP8A1, MB, CKMT1A, CSNK1G2, PPP2CA, TACR1, PIM1, ACTR2, MMP25, CACNA1S, PSMB7, CGA, RND3, HAGH, SOAT2, SCN2A, GRIK4, C8G, SERPINB3, MMP3, NPC1L1, RNASE3, GAA, OAZ1, HSP90B1, PPAT, PSMB6, GLIPR2, APAF1, HDAC3, RPL15, UCKL1, IL12B, JAK3, FADS2, LIPF, B2M, CACNA1B, OGFOD2, P4HTM, CAMK4, HSP90AA1, SLC25A6, ECI1, PRSS1, GSTA3, TNNC1, SULT2B1, TF, SCN10A, ADRA2C, IFNB1, ACCS, GET3, TMLHE, P4HA2, HDAC8, SCNN1D, SIGLEC7, GSTA5, KCNQ3, HTR1E, GABRA1, CSK, ME2, GSTA2, GRID1, SRR, SCN1A, SMPD3, ARF1, GRIA3, DDX6, RARG, PTDSS1, PPP3CA, FGF2, RFK, SLC1A3, PPA1, RPL11, DGKA, FGA, SLC23A1, GRIN3B, HMGCR, OAZ3, HSP90AB1, CHRNB1, CA6, OAT, SLC6A3, TUBB1, NPPB, KCNK6, INSR, DDC, CCT3, ASPH, KCNMB3, ARPC3, GNB1, CACNB3, CHRM4, BGLAP, CA5A, RPL23, MT-CO3, MTNR1A, RENBP, LYZ, S100A1, MAPK3, AHR, PPP2R5C, GRIK5, KIF11, NOS3, FPGS, SMAD2, KCNA1, MAOB, PDXP, GMPS, EFL1, PRKCB, GCLC, CACNA2D2, RPL13A, ACVRL1, COX6B1, ETFDH, SLC22A8, SERPIND1, SDSL, CSAD, CACNB2, PDE3B, CMA1, UQCRB, PLAU, ALDH1A1, ARPC4, ADRB3, GJA1, NAGPA, ADORA2B, KCNH7, CBS, HNF4G, CES1, RABGGTA, CROT, WARS2, LDHA, MMP9, MAPK12, CYP19A1, PTH, HLCS, CACNA1I, ESR2, NSF, NQO1, ESD, ROCK1, SLC12A3, MAOA, CACNA2D3, HRH1, PROZ, SLC19A3, SLC18A1, HPRT1, LGALS2, CRAT, PFKFB1, LCK, ADRA1A, GSR, TPK1, MMP20, B4GALT3, AMHR2, CACNA2D1, HSD3B1, PTGFR, KCNQ1, CLK3, PRSS3, ALDH1A3, EGLN2, DHRS3, GRK3, NADSYN1, KYAT3, LGALS1, KYAT1, ANXA5, ASL, CNR1, POLE3, HCAR3, ITPKA, ACADSB, PSMA3, HSD17B1, CDK15, ALAD, TRPM8, SNU13, SDHD, ITPA, MAPKAPK2, SLC1A6, PSMA7, GAD1, TRAPPC6A, IL1B, SLC13A1, PTGS1, KIFC1, TNFSF13B, NARS2, FXYD2, TGM3, NOXO1, RLBP1, UQCR10, MBL2, SRD5A2, KCNQ2, EGLN1, ADH1B, GLA, GALK1, SLC1A7, NQO2, CDK5R1, MT-CO1, OXCT2, GSTP1, MMP15, REN, RFC5, ADK, GAD2, CDK2, PHYH, CFL1, CA14, P3H1, TUBA4A, LCMT2, SLK, PAPOLA, SERPINB5, GCLM, BST1, PSMA6, APEX1, TRPV3, P3H2, MTAP, HTR4, RIDA, DDAH1, PDK2, GSTO2, DPP6, NR3C1, ABCC2, TRAPPC4, QPRT, IARS1, TK2, SLC22A6, DARS2, CACNG1, PTGDR, TOP1, HTR6, GSTO1, NDUFC2, INS, CHRNA6, SLC12A4, KRT7, FGF1, MMP16, ABCA6, MAPK1, CHRNA2, MMP13, PARP3, CA7, SCN3A, CD59, REG1A, CPD, ALK, CACNA1F, ITGAL, MAN2A1, F9, THNSL1, FARSB, NR0B1, CACNA1H, LALBA, MET, ENPEP, PRKCA, SMPD1, PECR, PCK1, MMP21, GCAT, RAD51, SLC7A3, STK17B, ARPC2, P2RY12, GABRA6, NR3C2, CHRNA1, HCN2, GNGT1, ENO3, MED1, DRD5, MGMT, DNPEP, KCNJ1, GABRE, GANAB, SLC38A3, MT-CO2, CKM, GABRA5, DHRS4, ACY3, ALDOB, PROC, HTR1B, DCN, CHRNB4, ASRGL1, ATP5F1A, GRM4, ACSS2, GABRA4, EPHA2, PAFAH1B3, HTR1D, GLS, ACTA1, AOC3, CA13, KLK6, CFTR, CDC25B, GM2A, RSL24D1, CHRM1, PIK3CG, CHRNA5, RTCB, DLAT, GPX6, FABP6, PGD, AOC1, FARSA, FNTB, NFE2L1, HBA1, PLPBP, PDE3A, ADRA2B, CSNK2A1, ATP2A1, HDAC2, NCOR2, SKP1, PDXK, SLC1A5, PKIA, MIF, ADRA2A, ABCB11, SULT1A1, FGF9, PRKACA, LDLR, OAS1, MAT1A, GNAS, PAH, AASS, FKBP1A, MYH14, SIGMAR1, ADCY1, SELE, SLC8A1, OAZ2, GLRX, CREB1, TOP2A, DGKG, HTR2B, ACHE, SLC7A11, CHUK, RPL10L, ACVR1, GRIN3A, KYNU, GLO1, LGALS7, IDH1, GABRB2, GSTM3, MMP14, ATIC, CCL8, MMP28, NTRK1, KCNN3, CHRNB2, APP, CANT1, FGFR2, CALY, TLR4, EARS2, C1S, TREM1, MGST3, MPO, SDHC, ESRRG, TLR7, MSRA, DRD2, SUCLG1, UQCRC1, RDH11, JAK2, BCKDK, BHMT, PLA2G2A, RETSAT, SYK, PGAM2, FECH, ADORA1, DPP4, ATP5F1B, ANXA1, SLC6A8, NCOA5, HAO1, GLUD2, PFKFB4, C1R, DGKD, CDK7, SLC25A10, TUBB2B, EPRS1, NCOA1, KIF1A, PSMB1, RRM2, GSTM1, PTS, ARAF, COX6A2, CHRNA10, MT-ND1, MVK, PDE4A, EPX, SLC22A5, OGFOD1, PSMA4, SHMT2, AGXT2, TOP1MT, GABRR3, CSF2RB, OPRK1, GATM, CD46, RRM1, SRD5A1, ASIC1, KCNK2, ADRA1B, LTF, RDH14, MMP2, ELANE, GSTA4, DECR1, SLC6A2, PCBD1, ATOX1, HIF1AN, CSNK1G3, MMP27, TRPV1, HTR2A, RAP2A, RXRA, PCCA, SLC1A1, CRH, DTYMK, SCARB1, CAMK2D, HS3ST1, SLC25A20, PLOD1, IGF2R, DNASE1, GSTA1, CPQ, CASP1, ADCY2, RNASE1, EDNRA, ABL1, SLC7A8, IL3, LCN2, OPLAH, GRIN1, GRIA4, OXCT1, CHRNA7, UQCRH, UQCRC2, CA4, KIT, GSTZ1, GABRG2, DRD1, GABRG1, CACNA1C, ADAM33, PPIF, PAEP, ABL2, GABBR1, SCN4A, ABCB1, CTSD, LYN, CDH5, SEPSECS, ABCG1, RAB9A, SFTPD, CTPS1, THRB, PVR, P3H3, GGCX, ALDH5A1, GABRA3, GRIN2B, C3, BCHE, CHRNA9, CARS2
Column: 8829346.f2.xlsx-Sheet1-Gene_Symbol
Caption: Table S2: 1285 targets of active ingredients of JZD. The targets were identified using ChemMapper database (http://lilab.ecust.edu.cn/chemmapper/) according to the criteria of 3D structure similarity above 1.0 and prediction score above 0  Click here for additional data file

Paper: PMC7753939
